Paper: PMC11721335
Source: Rummagene, which extracts columns of genes from supplementary tables. Genes are given as human symbols even where the study used another organism, and not in the table's order.

Column: 12862_2024_2345_MOESM1_ESM.pdf-18-Gene
Genes (13): BMP2 CASP3 CASP9 COCH FGFR2 GSDME ITGA8 KCNA10 KMT2D LMX1A LRP2 OTOG PCDH15

Column: 12862_2024_2345_MOESM1_ESM.pdf-25-Gene_Name
Genes (11): ADGRG6 CASP3 CDH23 GJB6 HDAC1 ILDR1 KCNA10 OTOP1 OTX1 SLC26A2 USH1C
